Paper: PMC9874360
Gene lists read by software from the paper's tables and supplementary files (Rummagene). Names were converted to human gene symbols, whatever the organism studied; row order is not kept.

Column: main.nxml--Gene
Caption: new disease-associated loci and massive next-generation sequencing may bring additional knowledge to this field. **Table 7**  Syndromes with their corresponding genes and phenotypesPAX3MITF, otherEYA1TCOF1, POLR1C, POLR1DCOL2A1NF2SLC26A4USH1A, MYO7A, USH1C, CDH23, USH1E, PCDH15, USH1GUSH2A, USH2B, USH2C, otherUSH3COL4A3, COL4A4, COL4A5 (X-linked)NDPKCNQ1, KCNE1
Genes (7): PAX3, CLRN1, SLC26A4, EYA1, NDP, NF2, COL2A1
